Source: Rummagene, which extracts columns of genes from supplementary tables. Genes are given as human symbols even where the study used another organism, and not in the table's order.

Genes (329): MZT1, TLN2, P4HA2, STAB1, CD36, HIF3A, LMCD1, ACAD8, PACRGL, PDE7B, PEMT, RPL7A, PTP4A2, BMP6, PAQR7, GLRX, IGF2BP1, HEPACAM, USP43, NDUFV3, IGFBP3, SLC25A43, MRC1, MSANTD3, ELFN1, BBS9, EGFLAM, R3HDM4, ANKFY1, COQ7, NKAIN4, MARVELD3, ERP29, NCBP1, CKMT1A, CYB5R3, TBC1D8B, BMP15, CA10, NODAL, AKAP5, EVI5L, TEX14, TBC1D1, GSTA2, TRMT11, H2AJ, UPF3B, TAX1BP1, TNS1, PITPNM1, CHTF8, MINPP1, FASN, GREM1, ECHS1, MMAA, SNCA, ZYG11B, BMP2, SMAD9, FBP2, RAI14, VOPP1, OSGEPL1, FOXD3, SCO2, CYCS, MAP3K4, CRYAB, PEX11A, GPR37L1, MB, FKBP7, METRN, UBP1, CA4, SHROOM2, SSTR2, RAB11FIP1, UBE2Q2, DBX1, CLN3, MDH1, CIT, MTUS1, PLEKHF1, PARP4, ALDH1L2, TLK2, HPDL, RPLP2, UACA, ZNF469, IL23A, TESC, TEF, RBKS, ARIH1, AFDN, PNPLA3, FAM110D, MYH13, NDC1, PCMT1, MCM4, CEP95, FGF16, DYM, DBF4, PIK3R1, CCND1, SMG6, TTC38, ITPR1, WFIKKN2, ACVRL1, HEMK2, SMAD7, GNG5, CDV3, F10, MYO18B, NOL8, STAP2, GMPR, HSPB1, PA2G4, NPPA, SRPK2, MIF, PTPN4, UQCRQ, KCTD3, CC2D1B, GPD1L, TMPRSS11F, SFRP2, KCNAB2, TXLNA, RBM38, USP24, GZF1, SDK1, PURG, TMEM231, GTPBP6, SYVN1, HELZ, NATD1, ARHGAP18, ELOVL6, BCL6, VASP, RFC2, H4C15, KCNH2, ESPL1, MECP2, ATG9A, NPM1, FUT8, FXYD6, MTAP, WTAP, RSPO1, KLHDC8B, SLC25A10, SAV1, TARBP1, PRKCH, PHF21A, PLA2G4A, HAGHL, CCDC40, SCAF4, GCOM1, INTS14, IRF6, EEF2, MKRN2OS, ZC3H12A, HS6ST3, RXFP3, GTF2IRD1, SCAMP2, CMPK1, SPOUT1, GPAM, EFHC1, SAMD15, VEZF1, PRODH, BBOX1, BRD8, CSAD, GABRR1, EOGT, FLVCR1, SCYL3, ARMC10, EDC3, EIF4EBP1, TBC1D16, CYP1A1, FAM120B, POLE, ZNF703, YWHAG, ALDH6A1, SERPINB1, AIFM1, RPN1, ITGA1, NSD1, COPRS, BNIP1, BHLHE40, CAPN6, MRPS6, SIAH1, HMGB3, MIEF2, EP300, ACBD5, UBE2O, COMMD4, PON2, OTOP3, DISP2, PLAGL1, R3HDM1, RBL2, FKBP1B, PRLHR, SERPINB6, GPR153, ONECUT3, PTPRZ1, MAP1LC3C, SYNPO, MME, AMY1A, NEDD4, AP3B2, SLC35B4, DKK3, HNRNPA1, GNB1L, PDE1B, MMP17, PLIN1, RDH8, ARL8A, YBX3, GCAT, HNRNPA0, CEBPG, PLCH2, TMEM108, ADRA2C, CHL1, NMNAT3, FRZB, TMEM221, CELF2, IGF2BP3, CETN1, BDH2, RNF166, ZBTB1, MVP, FGFR1, ORC6, FREM3, TCTN1, TCP11L2, ALKBH1, CD164L2, EFNB1, MAP2K5, NUP205, DPP8, HYOU1, PABPC1, METAP1, WDR91, SYTL3, CAMK1, POLR3H, POF1B, QPCT, HHIPL1, HSPB7, TIAL1, VSTM2L, MEF2B, EBF2, MMRN1, TBCD, DYSF, ETNK2, NAV3, RAP1GAP2, AKNAD1, ULK4, STON2, NOTCH1, CNKSR2, ENTREP1, PFKP, PHF21B, ABHD10, RNPS1, GABRD, PRDM5, CLMP, NWD2, WDR54, CHRNA6, ADRA2B, ALPL, AQP4, CARMIL1, SH3GLB2, PXDNL, ME1, GOLM1, DRP2
Column: 40104_2024_1026_MOESM5_ESM.xlsx-Table_S3-Unnamed_2

Genes (91): ACOX3, ADO, ATF7, NOL9, PTP4A3, ZNF335, LCMT1, SMARCC1, CBARP, HS1BP3, PDIA3, MPV17L2, MEPCE, SF3B4, YTHDF2, GMEB2, WBP11, PRPF40A, SAFB2, WDR82, TMEM214, PATL1, EI24, SMG7, MECP2, TCP11L2, RPRD2, DDX23, SERPINB6, BAG4, ATPAF2, TANGO2, INTS4, DMAP1, ORMDL3, SNX17, CCNT1, RPTOR, CSNK2A2, SCMH1, ETV3, PARP4, HNRNPA1, RNPS1, GATAD2B, LMF2, SMC6, AXIN1, CERS2, NACA, MTA2, ATG9A, DHX38, MEX3D, TBC1D20, FBXO25, PPP3CC, SYDE2, NOP2, KEAP1, TJAP1, FHIP1B, SMG5, BTBD2, GPATCH8, CPD, CCDC12, CALR, TAOK1, LUC7L, SCYL3, TBC1D22B, RASAL3, ZC3H18, UBE2O, NSD1, SPEN, TADA3, IGBP1, ZBTB45, FBXO42, RAPGEF1, TCF20, EMC2, ASH2L, DNAJA3, CREBBP, RAD51AP1, CSNK1G2, MOCOS, EDC3
Column: 40104_2024_1026_MOESM8_ESM.xlsx-Table_S4-Unnamed_4

Genes (691): STXBP5L, MYBPC1, AQP4, KCNQ2, ITIH3, HCK, ASB18, BDH2, TUBB3, OTOP3, DRD4, SYT16, DOC2B, NOX1, WSCD2, DEGS2, DNAJC6, CHGA, TRIM36, C1QL2, CDR2L, DNAH11, CYP27C1, COL11A1, RASEF, ZBTB7C, RRAD, GLRX, TMEM132B, LIF, PTGS2, ORC1, EPGN, THBS4, JUN, CISH, TMIGD2, FANCI, CNTRL, CPEB2, CYP1A1, CEBPD, ANO3, SOST, RCAN2, LGI2, SYPL1, SFRP2, GK, CDCP2, OR5AS1, IRF6, LRRN1, ATP2C2, ZAR1L, BMP3, XG, OTOS, TRPC3, RAB37, CNTFR, GREM1, CCDC14, HSPB9, EFHD2, GATM, RASSF9, PAWR, HPGD, IGF1, DHCR24, PEX11A, FST, PACSIN1, GIMD1, CCL1, CFAP99, XIRP1, VAT1L, MYL12A, ARID5A, GABRA4, SBK3, BFSP1, SELE, PTCHD3, ADAMTS8, NAB2, NODAL, ANXA2, AGMO, TEKT2, MID1, CPLX4, MYO1E, GLDC, BCL6, CDHR3, ARK2C, MSANTD3, SAXO2, CNTNAP2, KLF6, EDA2R, OMA1, MYH10, ADAM20, CCDC169, ARTN, ZC2HC1A, KLF4, ARFGEF3, OPCML, HS6ST3, PSD2, ACACB, CA9, MYC, PRTG, CHODL, SLC41A3, TRHDE, TNFRSF18, ESPN, STON2, SHISA6, ADM2, LCTL, BAIAP2L2, KCNH6, KL, CHRDL1, SLC26A3, SYNC, TNFRSF6B, TGIF1, FKBP5, BBS5, CD83, KCNN3, CCDC60, PER3, TOM1L1, ANKRD29, MMRN1, GJB1, F13B, TSKU, TNFRSF11B, FOXN4, CIDEA, NPNT, SLC16A13, ADORA1, KCNMB4, LGALS1, MAFF, ABCA4, TNFAIP6, MYH13, HBM, LRRC19, FGF4, BMPER, HSD11B2, AFF3, PPIL6, CAPS2, RERG, TET2, BAALC, TMEM8B, THRSP, SPTSSB, MYOZ2, IL1R2, PDE6B, CD244, E2F8, RACGAP1, RGCC, HPCAL4, LMCD1, PER2, FANCB, TRIM7, CKAP2, EIF4EBP1, CNTN3, SYCP1, NUGGC, DPYS, PIMREG, ACE, PJVK, PACRGL, DLGAP2, CDS1, ACOD1, CDH20, MTERF2, CIT, USP43, GABRR1, NR1D2, LYZ, MYO15A, MPP2, ARC, PPP4R4, PAH, FJX1, TTPA, IL17B, KNSTRN, TBC1D19, DIPK1B, CEBPB, MT3, TTC7A, OPRD1, PLEKHH1, P2RX3, CEMIP, ARHGEF38, TMEM81, LAMA1, TPPP3, LCT, HS3ST5, HOGA1, MB21D2, WNT2B, ADORA2B, GRIN2A, FOXO6, CENPI, LY96, PCSK4, MYOT, NSG2, GDF15, GLP2R, DRC5, PGAP4, FAM135B, H4C15, H3C13, NWD2, JUND, ACTC1, RIPK3, RASL11A, CH25H, SLC13A4, WDR86, CILP2, TNFSF15, MUSTN1, G6PC2, MFRP, SLAIN1, PLCH2, MB, DCSTAMP, CA7, CCDC40, GLT1D1, ATF3, EZR, SCUBE3, TNNI1, SLC6A4, MRC1, GRPR, VWA3B, CHADL, SLC26A9, WNT11, COL26A1, ADAMTS7, TFCP2L1, SPDEF, ALPL, FGFBP2, KCNS3, PENK, DNAH5, ACBD7, FBXO39, SNAP25, RUNX1, GRIA4, KCNH2, RIIAD1, KCNA6, CDKN3, RUNX2, THRB, PEX5L, ANKRD61, DISP2, CHRNA6, NPPA, FAM13A, CITED2, TNS4, GADD45G, TIMP4, KCNJ16, SHOC1, CIART, CACNA1I, FAH, VILL, DRC8, RSPO1, THBS1, TMEM71, GPRC5C, MUC13, SLC16A6, ZNF395, NRG3, MCM9, HHLA2, AKR1D1, TRPV1, CELSR2, FXYD6, PDZD2, NR4A2, GPRIN2, KIAA1671, ULK4, DRD3, PLD5, H2AJ, SPDYA, RBP7, GBE1, ADRA2C, SSTR2, GOLGA7B, DUSP26, TEKT3, MSTN, MYH7B, KY, FHL1, PITX2, LGI1, SAXO1, TNC, SNX16, UNC13B, SYCE3, METRN, CNKSR2, ADM, MTTP, PHF21B, ZSWIM5, CRABP2, B3GNT5, SLC1A2, VASH2, HOXC8, NCS1, RSAD2, NETO2, SLITRK1, POLR3G, TESC, EGR1, TP53I3, CACNA1D, BBS9, LMOD2, KNG1, FASLG, LSS, MAP10, ANKS1B, TNFAIP3, GFRA1, COLEC10, SLC5A10, RDH8, SLC1A7, NSDHL, CLDN7, VSTM2B, EMILIN3, CENPE, LIPG, PVALB, MIDN, WFIKKN2, SLC24A1, MYL2, DCLK3, LYVE1, GRIA3, TSPAN32, PNOC, NSG1, MYBPC3, EGR4, HTR2A, RNLS, LOX, ERMN, ELOVL6, CDH6, CHL1, CXCL12, ADAM22, SPOCK3, ATP2B1, PTPRQ, SBK2, SLC16A12, MARCO, MAPK10, RSPO3, GPC3, SLC35F4, KCNE4, RAG2, SMAD7, TMPRSS11F, CXCR4, KIF14, TK1, SDK1, UBXN10, CCSAP, MTCL3, ARHGEF33, IER5L, C10orf67, EMP1, PEAK3, FAM107A, GJA9, CDC45, IGSF11, PCSK1, MTPN, BEND6, DAPK2, TESPA1, KCNE2, SGMS2, OTOGL, ANKRD2, NIPAL1, CNTF, SLC6A19, PROK1, NOCT, KIF25, AANAT, DIAPH3, ADAMTS6, MAFA, GRIP2, PLPPR5, MTHFD2, DUSP8, P2RY12, CA4, HAL, ARHGAP40, GABRR3, LECT2, GULP1, SESN1, PLEKHN1, EXOC3L4, STK32C, KIAA0408, RXFP3, PLEKHB2, NTM, BTG2, CFP, MSX2, SGO1, SARDH, CRYBB3, VWA1, NR4A3, ADAM8, OTUD1, TMEM26, MYL10, FAM81A, SLC26A4, JCHAIN, BEND4, ABRA, DKK3, GSC, TRPM3, EGR3, SS18L1, ARMC3, TMPRSS11D, KCNK3, GPX8, NYX, PLEKHS1, RGS16, ENAH, VAMP2, LRRC55, CHAC1, ROBO2, PLPP4, DBX1, RAI14, NUP210L, POSTN, MPPE1, FOXI3, MOCS2, IFIH1, SPATA7, BUB1, CDH3, MICA, COL4A6, CREB5, KCNB2, GTSE1, FIGLA, MMP17, F3, TNNT2, UBE2C, ARHGEF18, METTL21C, HTR2C, MAP6, SPAG6, LPCAT2, CLDN10, GPR83, FAM180A, GADL1, PBK, CAMKK1, NMNAT3, AMPD3, MME, NCALD, CHST9, CCDC177, EPHA2, SLC2A6, DNAJB5, UGT2A1, TGM3, LAMP3, IL4I1, CXCL14, KCNQ4, GPC6, AJAP1, WFIKKN1, SERPINB6, CENPQ, PAK6, LEPR, KIAA1958, TEX14, SMPX, F2RL3, SIM1, CEP95, SRGN, RASL10B, PRR19, BRD2, ZP1, GRIFIN, GPR153, CEP20, SQLE, CSPG5, AP3B2, FHIT, TSPO2, OSGIN1, ACVR1C, SMTNL2, UNC80, TTC39A, CLIC6, HSPB7, ASIC2, HEPACAM2, PLN, APOF, HOXC5, GLUL, IGF2BP1, HPD, SIAH3, RAPGEF4, TSHB, CERS3, FGFRL1, PIK3R1, CLSTN2, SYNJ2, B3GALT2, TMEM178B, ADAMTS20, ADCYAP1R1, ARHGEF4, PRRT3, OVCH2, CLTRN, CYSRT1, ELF3, TMEM151B, OSBPL10, TULP1, LRRC1, PLK2, NUSAP1, TACR1, DCX, COL23A1, BACH1, SLC6A9, PLIN1, CDO1, NALF1, MX1, MEIOB, SOCS3, ATG9B, INSIG1, TEKT1, POU4F1, ASAP2, NRCAM, ADAMTS17, DKK2, RIMBP2, CNN1, FAM222A, FRMD3, FGFR1, ACSBG1, TUBAL3, FLT3, PTGER3, ASTN2, GRIA1, CA12, TNNT1, BRIP1, CCNG2, PTPN5, ZIC1, C2CD4A, MICAL2, PTHLH, TERT, COCH, GLRA1, TIPARP, MAP3K4, FGF2, ALPI, KCNC2, CSRP3, WNT16, CD164L2, SV2B, C4A, NACAD, DNAJA4, TTLL2, RIMS1, EFCAB11
Column: 40104_2024_1026_MOESM10_ESM.xlsx-Table_S5-Unnamed_3

Paper: PMC11571647
